Gene lists read by software from the paper's tables and supplementary files (Rummagene). Names were converted to human gene symbols, whatever the organism studied; row order is not kept.

Genes (109): LCORL CPSF2 COG8 DMXL1 TMTC4 HOXA10 KIF16B TNPO2 HK2 AFG3L2 VPS13C ZFYVE9 FOXK1 ST6GALNAC6 SHC3 UBN2 CAST CTNNAL1 ZDHHC14 LEPR EIF2AK2 CEP89 AGO2 QARS1 ISG15 TBC1D15 NCOA7 SLC25A25 PPP1R3A LASP1NB MAP3K20 ANKS6 DIPK2A HMBOX1 PURA LPAR1 LHFPL2 CUL4B DYNC1H1 HUWE1 RIMOC1 UBR3 ADGRF5 GRAMD1A CCL8 ARHGAP22 NEURL1B SGIP1 SCRIB PITPNM1 MAP3K3 RETREG3 ARL17A PALM2AKAP2 NTRK3 ARHGAP27 TAF4B ARRDC2 CHAF1A TRIM44 ARID5B PMP22 GEM CD44 ACBD7 LNPEP PHLPP1 DIAPH2 HNRNPA2B1 GGN NAIF1 STEAP4 LIFR UVRAG ARHGAP45 DTX3L NUP50 AKT1S1 EID2 FTSJ3 MCM2 ARHGEF7 TENT4B SUDS3 CHDH FOXF1 KIF22 STK11 HNRNPU WDR36 CA12 TMTC3 CDK6 BDKRB2 PANK2 RGP1 SPICE1 ZNF620 ANAPC1 DEPP1 OPN1SW OVCH1 NAPEPLD INPP5E LAMA1 NBEA SOCS3 ZNF790 GTPBP1
Column: TJP-600-3313-s003.xlsx-Clusters_Objects-C5_145_genes
Caption: 12 groups of genes with similar expression pattern (Fig. 5A and Supporting information Dataset **S7**)  Dataset S7  Click here for additional data file

Genes (314): ZNF514 TMEM132B SUSD1 THEMIS2 AMPD3 USP21 SLC35B2 ESR2 SH2D5 PLD6 TMEM171 SDHAF1 ZIC1 TGIF1 KDM3B RITA1 TRIM38 BRD8 SMCR8 PIK3R4 TSPAN4 PASK SNX14 ZNF317 ARHGAP18 GPR108 PLCD3 CCDC127 RNF214 SYCP3 ALDH3A2 FLCN ST6GAL1 KRTAP2-3 ARIH1 DCXR ZFTRAF1 EXOC4 CHEK2 APP DGCR2 DMAC2 MARCHF9 ZBTB11 ZNF71 DDX47 CHKA COG1 ZNF224 CHCHD4 TRIM52 ANXA9 DAPK1 WDR26 SNX27 HPS3 ANXA10 SLC14A1 FAM24B TUBGCP6 UBE2Q1 ARHGEF3 MTR AKAP8 CLXN HS1BP3 MADD ZNF524 EVA1C ST7 SLC26A11 UMAD1 KIF13A IMPA2 AKR1C3 NCOA3 NCOA6 TNRC6A CTDSPL CLCN7 CBX7 ANKRD12 STAT2 RESF1 NAPA CLDN15 FUT2 PPP1R26 TPCN1 EP300 CTC1 ACKR5 ALOX12 GPANK1 TBKBP1 HOXA13 GABRR2 RBMS2 SP100 FUCA2 ZFYVE26 MPHOSPH8 ATG16L2 HS3ST5 KCNAB2 MINK1 TKT NAGPA TRIM37 TMEM53 AMDHD2 TMEM164 TMBIM1 SLTM RCC1 MCF2L RETREG2 IER5 VPS11 DDRGK1 TMEM79 ZNF91 RBBP6 MAPK8IP3 MTERF2 NCBP2AS2 MED12 STRIP2 MEIOC RCBTB1 DCDC2B SLC35B4 MEGF9 HEBP1 APOL2 AHCYL2 GIT2 FTCD NPEPPS SYCE2 METTL14 C9orf153 RPRD2 RFX5 ZFC3H1 GIGYF1 ETV4 AOX1 ZNF75D AVPI1 MBD6 AQR PRR19 SNX8 CARD14 GATD1 CARS2 N4BP2L1 TBK1 LZTS2 SBF2 ZFAT KLHL21 RBM28 SAP30 HS3ST1 CDC25B YPEL4 ZNF571 TMEM158 EGLN2 MKKS BPTF MROH1 CNNM2 PGGHG TOB1 STAT6 AIFM2 HDAC5 RAD9A SF3A1 TP53BP2 TRMT11 ALK MAPK14 RNF13 TAF3 UBAC2 CBLB GALNT14 SIM1 PPARGC1A USP36 VPS8 BLVRB FAM161A SPATA13 ANKRD36C ADCY8 DISC1 MPG LPCAT3 GPR39 FSIP1 OSR1 BAZ2A DDX3X RILPL2 BBS2 TAPBP ACOT8 C2CD3 ADGRA3 NSMAF NUP205 NUMA1 TMEM63A SLCO4A1 NRM MRGPRE PHF3 ZFP36L1 ADAM17 SLC5A3 DOLPP1 NOAZFP UNC13B PSEN1 ZNF318 NTPCR GAS2L3 NOTCH1 SNAP47 SLC25A30 ZNF347 TTC21B C3orf62 MTHFD1 STARD9 PTPN23 CLCN6 REPIN1 RBM41 GBP2 RNF44 ERMP1 RAB27B TAF8 BCL2L1 SLC43A1 KCNS1 SLITRK4 EXTL2 CEP152 TOB2 FRMD4A RAB11FIP3 RAP2B FAXDC2 DAGLB CCN3 FAM117A MAP4K2 PACSIN3 RBM48 SCN8A CUL9 MCTP1 ZKSCAN8 GLCE HIGD2A PAX7 TMEM187 SEMA4C TCTN3 TJAP1 ING5 PRKCD WASHC2A S100A4 DKK1 SCAMP4 GIGYF2 SLC16A10 ZNF136 RETSAT NDE1 FRAT2 ZNF398 DUSP4 LAMP1 GSDMD SNRNP35 TFAP4 GPX4 TMEM192 ZNF335 FSTL4 PEPD KIF17 PHC3 GIT1 TAP1 LTBR EPAS1 EPOR XPC PRRC2C H4C9 CA14 PNLIPRP3 FAM234B ZNF33B
Column: TJP-600-3313-s003.xlsx-Clusters_Objects-C7_378_genes
Caption: 12 groups of genes with similar expression pattern (Fig. 5A and Supporting information Dataset **S7**)  Dataset S7  Click here for additional data file

Genes (1862): UQCRC2 NOTUM GPALPP1 THOC1 ASB5 PORCN PRPSAP2 TSR2 GCLC PYM1 CSAD EIF3H ACADVL EIF3K PHKA1 APLP2 PSTK PIGL RPL19 ANGEL1 JAKMIP3 RNF31 LRP8 OSER1 NAT9 PGD HACD1 CLSTN2 SDF2 SQSTM1 PPP1R1C STKLD1 SMU1 ELP3 NXPE3 SLC41A3 BAG6 DUS1L CENPX LGALS8 ZNF585A SNAP23 ARGLU1 SNRPN MT1X CERS2 TRIM16 SNAP29 HOXC13 SENP3 CIMAP3 OXTR TRIM21 MYRF RPS27L PEX11B MKX DAZAP2 ANKLE1 ZNF248 PDE6D MPP7 TSACC NUDT5 USP16 RANBP3L MAD2L1BP PTCHD4 THRSP GALNT6 ZNF713 MRPL33 ATP6V0D2 CCND2 POLR3K CTSV GRIK2 FOXN3 PDZD7 TSLIG2 ORC2 VAMP2 NTAN1 CHAD ZNF549 DLL3 ADAM8 EIF2B2 RTTN XRRA1 OVGP1 CCDC148 LRRC37A SNRPG DMAP1 HELQ WDR75 BIN3 ACTR3C ZNF671 H2AC20 DNASE1L1 ACYP1 SNX12 ZSCAN18 MRPS9 GTF2F2 DGKG PPP1R10 CCDC22 ATP6V0A1 NEIL1 COX6B1 HLA-E ZNF609 ZFP62 CCDC77 FUNDC2 DYNC1I2 AHI1 SNRNP40 NOP56 SDR39U1 CLTA NRN1 AREG TRIM58 RPF1 MRPS5 RABGGTB GREM2 SIRAL2 ZNF154 SH3BP1 CDK5RAP3 RPL14 N4BP2L2 PRDX2 UQCRB NIPAL4 GALE RPL30 LTAP1 MOV10L1 GSAP MRPL51 PPP1R11 SF3B4 NPM2 MTARC2 HPX EBP AMN1 TMEM144 EXOSC9 BAIAP3 GLYCTK SYTL3 DHX16 NSA2 VPS35L TMEM259 THYN1 PRXL2B NAA40 CCDC97 MRPL20 CD2BP2 ADAM11 TBCA NUP54 SCHIP1 GLI4 SESN1 PLPP2 MMACHC ATRNL1 GPHRA MRPL52 ZBTB48 DVL2 PET100 ZNF394 TAX1BP1 TTC17 AARD MIEN1 GREM1 HMGN4 TXLNG OS9 ATF6B RPL41 PPOX PCDHB8 CBX8 PRMT2 PYROXD2 ST6GALNAC5 ZNF860 ZNF814 GREB1 RPL36 E2F4 ZNF75A TXNRD1 MARCHF3 CYB5A SUGCT SHBG CHRNA10 S100A2 WDR12 HSP90B1 ABCB6 RBIS WDR19 APIP CTSA HIP1R DRC4 RPS14 CLMB ZSCAN5A SIRT4 WSB1 PHKA2 SIX2 FRMPD4 TAPBPL TAF6 RAB37 RNASEK SLC25A35 STEAP3 ORC4 ZSCAN29 RBM23 SPAG8 LUC7L3 ST8SIA4 MT1E PIN4 PFDN6 CDKN2A NXN ZNF174 ANTXR1 NDUFB7 USE1 STAP2 RPS6 ATP5ME TXNDC15 TSPOAP1 VDAC3 RANGRF CCDC14 AGBL5 NUDT6 DISP2 HDX POMZP3 TBX1 ODR4 CABYR TNFRSF10C SCAMP3 MGMT TIMM44 ERGIC3 DCTN6 ALDOC CLASP2 TGM1 COL25A1 MAP3K9 YJU2B TMEM59 GDE1 CFAP96 C12orf43 ZNF300 PRKRIP1 SPINK1 MCRIP2 RPUSD3 PSG9 TBCE MCM9 EXOSC3 WBP1 PPP1R3E ZNF83 TSEN34 ITFG1 SCARF1 ITGA1 PHF8 IP6K2 ASAH2B SP140L METTL25 ACYP2 MRE11 ABCC3 THAP7 FMN1 DDR1 BMP8A SLC45A3 ZNF830 PIGC NAA16 PRNP MTO1 TG CPPED1 RFC1 UBE2V1 CISD3 ACP5 LZIC NAA38 NFATC2IP ZNF846 PLCG1 DHRS7 GSTM1 FAM229A SHC2 DCP1B TECR TMUB2 RPS10 TMEM205 SFSWAP CFLAR ATP10D DAP3 TANK METTL17 SPP1 TUT4 NOMO3 DYNLRB1 SERF2 ZFYVE27 OLAH CROT SYT13 COXFA4 ARFIP2 SF3B1 ETNK2 CD274 HOXC11 TFB1M RASA4 DNAJC8 PLCB3 FRZB SYNJ2BP MRFAP1L1 WDR70 SCAND3 IQCB1 NIF3L1 POT1 LRPAP1 CEBPZOS SF3B2 IGFN1 PRSS53 SCARB1 ZNF641 TMEM127 COX4I1 LARP7 SZT2 FTL TSLIG1 SLC31A2 EFNB2 EPHX1 ZNF511 MRPL17 CFAP68 NOL3 MED11 ACSF2 MRPL34 UQCC2 WRAP73 GRN CWF19L2 DGKE PAF1 IDH3A NR2C1 UBE2L3 PTCD3 MR1 STX8 PRRG2 GLRB CGA EI24 RPL7A ENOSF1 AOC3 CFI GSDMB MPHOSPH9 PCDHB2 NEMP1 SUPT7L SLC6A16 RAB11FIP1 UNC50 EEF1AKMT3 PCDHB11 SWT1 SETD6 DHPS SERGEF TZMP1 BSDC1 ARNT IWS1 CPS1 DNAH17 CD4 CCDC174 MED27 CHRNA1 MRPL48 HMGN5 RNF185 GPNMB SGSM3 PCDH10 KIF6 RTCB NDUFA12 HEPHL1 PSAP STARD7 MRPL9 COX17 HLA-F GALT RPS26 NME4 PHF7 LSR GSTM3 STK26 CLYBL SUGP2 CDC42EP3 GPHRB CTSD TAF9 DNAJC28 NXNL2 EXOSC10 NUP85 FAM3A JKAMP MTRFR IQSEC2 ARL3 SLC48A1 ABCC2 KIF1C CNPY3 EIF2B4 ZSCAN12 SLC35G2 FADS1 PARP6 CHN1 CRELD1 DRC3 GLB1 TMEM218 SIVA1 ATP5IF1 ZNF521 PADI2 MED28 TIMM22 RPS6KA5 PIP4K2C PCDHA7 STX3 DEPDC5 ATG3 TMSB10 RPS15 SMYD2 SLC7A2 ZNF415 ZNF721 FEZ2 ALDOA IFT54 RAB17 FUCA1 TAF2 ZNF77 PSMA5 KCNIP3 CYP27C1 FAM219B HYPK KCTD14 CYBA TMEM219 TMEM183A CIPC ZNF418 KRT17 SH2B1 GRAMD1B DDTL ERO1B MITD1 HOXB9 POLR2J NTNG2 PECR HSPA1A FDXR PIGB LCNL1 NFYC NEFL KAT2A TMEM223 RNF128 MCOLN3 MRPL58 INKA1 HDAC6 REC8 KCNJ6 FAM228B CDAN1 EFNB3 HSD17B2 STBD1 TMEM242 ENSA MAN2A2 NVL HKDC1 PLXDC1 SPRYD4 PPP1R35 TIMMDC1 MALT1 FMN2 SYT1 PARD6G PLCG2 LOC102724594 SLC25A5 RPL17 DEDD2 NAA80 CWC25 RBM5 ORMDL1 PTPMT1 COMT WDR74 ERP29 FITM2 MAP3K21 LENG8 RHD RAD23A RPS27 AP3M2 NADSYN1 KIF27 CCNL2 CREG1 NT5C VAC14 DRAM2 MRPL45 PAXIP1 RNF39 HLA-B PPIE STK16 SF3B5 ZNF600 HSD17B14 TCOF1 PADI1 BEND7 MRI1 CCDC85A KCNS3 HEG1 FCSK KLHL25 HLA-DMA SMIM7 MED29 CYB5R5 UPF3A RPL27A PLS1 POC5 PPME1 TM4SF20 TRIAP1 LYPD6B TIPARP CRLF3 MRPS21 NKX2-6 HCN3 ZC3H14 C12orf76 USP8 PAX3 ATP1B3 CLN3 TRMT1 DHRS4L2 KCNE4 GDF15 BUD13 PMF1 GSTK1 H4C11 CFAP92 DDX24 LSMEM1 NAXE CSPP1 PCGF1 CUL1 AIG1 CPNE2 SGCA RIBC1 ZBTB35 MRPL57 DDX5 HINFP HSPA8 NPTXR ELMOD3 LYRM2 ROBO3 UQCC6 SURF2 RBM19 SARAF UBXN8 PNISR MKNK1 C17orf67 LYN EGFL7 FBXO22 SLC2A14 ZCCHC4 HOXB3 ZNF440 OST4 NDUFA3 ASPHD2 NDUFAF2 JMJD7 TCEAL4 U2AF2 PGF AFG2A SLC4A1AP MICB CPSF3 PDLIM1 FNBP4 NEFH PEX3 STEEP1 GRIP1 SLC35G6 ODF2 SNTA1 YJEFN3 ZNF692 DEF8 GSS SPAG7 STAB2 SOX30 VRK3 RBMX2 PACC1 AP1S1 RIPK1 CAB39L CARMIL1 ATP5PD NLRC5 NKIRAS1 LZTFL1 ZNF226 DHRSX POLE3 RPL38 NT5C2 TSSK4 NRXN2 RPL18A LOC122455342 PTPRU EIF4ENIF1 IFI27L1 CRTC2 GNA14 PCGF2 HK1 PIEZO2 CEP70 PAFAH1B3 ZNF774 OCEL1 RSL1D1 NOMO1 DMTF1 RNF113A LRRC66 PTGDS APBA1 SUMF2 BCO2 TMEM147 IGSF8 ASIC4 MMP17 A2M KLHDC8B ITIH3 SELENOK DPM3 CCDC51 TYMS ENGASE SLC37A1 DBI MRPL27 MTFR1L GLMP ATPAF2 PAPSS1 PATJ RPL35A GALNT11 SMIM29 HOXB7 TIGD1 ZSCAN31 YIPF1 MME RPP38 XRCC5 AMD1 RBBP9 AKAP8L OMA1 ZNF2 NUP107 ANAPC16 MRPS15 LY75 SDK1 ERCC3 CFAP298 DKK3 SORCS1 IGFL1 COPS7B HDHD3 PHYKPL MED31 NBPF3 EIF2D CDH13 AP1M2 RPL5 RARRES2 BORCS8 GAPDH IFITM2 ZNF638 ZIC4 SAT1 HPS4 CALCOCO1 DNAJA2 PAIP2 ADAM28 FAM86B1 CSTF2 SHANK2 LYRM4 CFAP418 GTF2E2 MRPS23 CYFIP2 ELOF1 PNPLA7 EDF1 SLC25A44 RPS11 C6orf15 LY96 PCDHGB4 POP4 IDH3B AIP CISD2 TTI2 CFAP57 EFHB CLK2 ST7L SHPRH C9orf72 FBXW10B COMMD7 USP43 MRPL11 S100A13 MGST3 POLG2 NEK6 CEP95 ZNF823 B3GALT1 TMEM138 ANKRD36 RPL24 SUMO3 UFC1 ASH1L MPV17 THAP3 TMEM269 PIAS2 SEC31B MTNAP1 USF2 QPCTL TPT1 YBEY RPL9 ZNF322 CCDC12 G6PD OGT ZNF79 PTPRQ PSMB4 MRPL43 UNC13D WDR7 ZNF202 PCNA GCK RBM17 SLC41A1 MRPL35 PEX11A SLC25A53 SLC4A11 TARBP2 KDM8 LRRC37A2 CCP110 DDX31 PKM ZNF544 MCAM PPIG NELFCD ABCB7 LEFTY1 ZBED11 PAQR6 C6orf136 GNB3 BFSP1 CEP76 TUFM LAPTM4B UPF3B APBB3 ESD MAML2 DDX11 UQCRHL LAMTOR1 PANX2 ARMC9 NPRL2 PPT1 MYF6 PIR MSH5 PGAP3 BNIPL NDUFB1 PPIA DDX55 TBC1D14 NDUFS8 APMAP NT5DC1 MAP7 YAE1 MT1A INTS4 NAV3 FOXO4 KCNH1 CCZ1 CLN5 ZFYVE19 PYGL P3H2 PTPRB LONRF3 UAP1L1 TUBGCP5 ARMCX5 MRPS6 MCOLN2 SLC37A2 UQCR10 AK2 DNAI4 HDAC10 ERLIN2 LIG1 LIPT1 RBMX C14orf119 GBA2 NPM1 EPHA2 MAGEE1 ANKRD40 MAP3K13 TCTN2 SPIRE2 INTS2 TET1 CEP57 AR GCHFR MRPL49 WBP2 NDRG3 HDAC3 RABIF SPDYE5 MAOA ENDOV LOC389831 MICU1 ITFG2 COQ10A KHDC4 C2orf92 UTP20 RASSF7 ISCU ITSN2 RIMBP3 CCDC43 CCDC163 TRMT61B PTPRR RFC4 ZNF345 DNASE1 CHD8 SAMD12 DUS2 B3GALNT2 CCR7 CPNE3 ZC3H10 RAB4B CTR9 PPM1H MRPL32 ANKRD17 ADAP2 ANKRA2 RABL2A ABHD10 PABPN1 HHIPL2 GSTT2B TMEM9 DPP7 BOD1 SV2A SNX15 USP28 WASHC1 PTDSS1 PRDX1 RPL26 UBQLN4 TCEAL3 PGAP4 BBS1 RHBDD2 COX7C HSPA2 FRY KLC2 GSTM4 CPNE1 PLEKHA7 HACD3 CASC3 PARG PFKFB3 UBAP2L SLC71A1 CWC27 CLNS1A ITGB4 LRRC61 CD63 CFAP44 CST7 NKTR KIAA0232 UIMC1 SAXO2 RNFT2 ANP32A SYCE1L SMIM26 SDC3 TMEM273 MRNIP LOC730098 NTRK2 USP37 CLCN2 CPSF7 TXNDC16 CORIN HYDIN HNRNPF MRPS18B THOC3 FBLL1 LSM2 ZNF350 WBP4 GLOD4 ANKZF1 PTRH2 CYP19A1 PDIA4 FAM241B PEX2 MIX23 CFAP36 POLR2G ZNF274 HAGHL DHX15 ABHD4 SLC6A6 TBC1D13 TRIM5 NUDT14 SPATA18 HLA-DMB EMC4 PEBP1 PSG4 PARD6A MTRF1 RSRP1 M6PR CES4A DYNLT2 DCAF4 EXOC7 NAP1L1 BEX4 MAP3K14 SSUH2 DFFA TOM1L1 CES3 SLFN12 NXF1 U2AF1L4 GMNN PALB2 HEATR4 CCNH ZSCAN26 IDH3G DHRS7B TYW3 NONO KHK COL11A2 C20orf96 SLC17A7 ZNF525 SPESP1 FKBP4 PHLDB3 L3MBTL1 DHODH TTC31 PCDHGA12 EGFL8 MPC2 IGFBP2 CDKL2 BKGD INPP5F LAMTOR2 FRMD8 PARVB ATP6V0E1 CCDC144A BAX SAXO4 HSF4 HLA-C KIAA1549 CCDC142 ARMCX6 CCNQ H3C6 HRAS FDX2 TTLL3 PUS3 EXD2 PPP1R36 IFI30 LYRM1 C1GALT1C1 COX14 NPIPB15 SVBP ALG5 ZNF584 ROM1 NOP10 ZP3 ZNF616 RPL23 VWA5B2 FBXO38 POLH ATP5PF YTHDF1 ERCC4 UCHL1 INHA STOML2 TCEAL8 TINF2 TUSC3 ABHD6 CCDC66 LSM1 MRPS17 GBP3 ADARB2 MTMR14 PRSS35 POMGNT1 ANO4 NFU1 COQ6 PANK1 TIGD2 TTC1 ZNF33A NUDT2 MGAT5 LAYN FCHSD1 PSMD8 CDH24 TTC9C ASAH1 PA2G4 QRICH1 PIP4K2B RP9 GABARAPL1 KIF21B LIME1 STARD8 TMCO1 CD46 ARHGAP12 TRIB2 PUS7 LRRC46 TUBD1 EFNA4 MFN1 GDF11 SDHAF3 TSSK3 HOXB5 PHF1 TPST2 ANXA2R FIP1L1 ZNF212 SLC11A1 BTF3 EPB41 NECTIN3 GNPDA1 CCDC57 SATB1 FUNDC1 TMEM18 NUP88 FHIP1A LRIG2 PRRG4 TMED4 GGNBP2 PNMA6A CC2D1B KIN BUD23 HSPA4L JMJD7-PLA2G4B SLC26A6 H1-1 SNRPD2 H2BC4 MRPS11 NAA10 TPPP APEX1 NARS2 DRC8 RAE1 DYNC2I1 ABCA12 ZBTB49 PRPF39 ABHD14A INTS6L NME6 GFM1 CETP ZNF304 LPIN3 ACER2 NUPR1 SNTG2 CABP4 L3MBTL2 METTL23 PSG1 SOD1 NRBP2 NECAP1 GPR63 TIMCC CCNJL RASGRP3 UNK LY6G5C BEX2 RAB29 LIG3 SELENOH MTUS2 TLE5 TSGA10 BLOC1S1 LAMTOR5 WT1 RIMS1 HFE AIFM3 HLA-G CLDND2 S100A6 VAMP8 S100A1 HMGN3 INTS14 RNF111 PLIN4 PSMD3 NDUFAF7 UBAC1 PACRGL CGAS TSEN2 GOT2 NDUFB8 TMEM94 ZNF232 AUP1 ALX1 CASP4 CNTD1 BRD2 MPHOSPH6 LIAS RPS24 SLC2A9 DKK2 TRIM22 GOLGA8A ORMDL2 KCTD7 ACBD6 POLR1C TAF12 SSB ANKRD34A PEX14 HAP1 NDUFA7 LRRC37B MAPKBP1 GTF2H4 GTF2H1 ZNF251 GTF3C3 PNKD ME3 TOX TMEM184C ZNF816 DZANK1 DDX10 LDB1 GNPTG VPS50 PON2 MAGEF1 ASPSCR1 APOBEC3G ZMAT2 MRPL50 LRRC25 PIGU ATP5MF LAS1L SPRY3 NDUFA13 MTERF4 NGDN CFAP251 BTG2 SMPD2 UNC119 MUTYH PSENEN HSDL1 NABP2 HMGCL BTBD18 MRPS18A SLC23A3 HDAC11 PKD1L2 AGAP4 IL31RA TCAIM CBR1 ADAM21 ITGB3BP ZNF555 JAGN1 ZNF782 PCED1A SSR4 BEX3 CD79B SPATA22 KDM2B CCDC78 CEP43 GLP2R LDLRAP1 GSTM2 C19orf53 ATF1 ARL17B C15orf62 TFAP2E LOC728743 GDPD2 ARIH2 RPS6KA1 KAT5 GPR155 LYSET GLIS1 MEA1 POP7 COQ7 TMEM50B COA5 RPAP3 NAGS ZNHIT1 CBX2 ARSA DPY30 CDK5RAP1 ALAS1 DNHD1 MTIF3 SMIM30 RPL21 ARMH1 OPA3 IK PIH1D1 LSM6 PRORP METTL3 OSCP1 FBXW10 KLHL11 PPIF NEU1 FAM50A LNP1 HDAC1 ATP6AP1 PINX1 NPC2 EMSY CWF19L1 HADHB MTERF3 SALL2 HRK SH3GLB2 GTF2B PPP1R8 PAK1IP1 RELL2 FKBP15 SNRNP70 RBM6 RHEBL1 KAT8 GET3 KIF9 TNPO1 CTNS SLC26A1 PHB2 PES1 CHKB KIFC2 NSMCE2 CPT1B STX10 CCDC154 TRMT112 RPL27 RBM47 PARD6B LAMTOR4 CLK1 PARP8 GATC POLR2L PHKG2 TEX10 GPN2 OSGIN1 HNRNPC BCKDHB PSMD5 MSR1 NSMCE3 SIRAL1 TNFRSF10A SLC6A8 SLC9A5 MICA SVIP MTERF1 DGKA HSD17B11 PTPN22 MRPL39 NUBP1 RHOT2 TGOLN2 RPL8 RAMAC HSPBAP1 ATP6V1F USF1 UBAP1L TIMM10 NBPF12 PRRT2 EMC3 SEC61A2 ELP5 GPS2 SMPDL3A TMEM256 TRAPPC2L ZNF256 INPP1 ARHGAP25 PAQR7 TIMM50 COMMD9 ATP5MG ZNF630 UCKL1 ARHGEF26 RPAIN NQO1 OSBPL7 IL15 SRGN L1CAM ARAP2 SMPD3 SGF29 SLC25A17 TIGD6 IST1 KCP HOXB6 CFAP20 TRPT1 GPATCH8 CINP TOMM22 SIRPB1 UTP14A H2BC21 CLEC2B PTGR1 TAF7 NDUFA2 GOLGA7 POLR2J3 RPGR PHACTR1 MANBA CATSPER1 NACA2 BRK1 MLX WDR53 KXD1 C7orf57 POLE4 RNPC3 UQCC5 SSTR1 SRSF5 CMSS1 USP54 SUCLG1 VPS72 EIF3G TF NOL12 PFDN5 WDR97 GSTP1 PLEKHB2 GOLGA8B GSPT2 CEP295 TMEM14B ITPA ATP5MJ GRHPR RMDN2 ZNF266 ZNF880 FIGN RPL39L NUP35 SLC22A5 TM2D2 POP5 MXI1 MILR1 HTR7 RHBDL1 ACAD8 COL27A1 NPIPA1 PAN2 ZRSR2 EREG PLSCR3 HMOX1 ZNF76 COL24A1 ZNF134 MAN1A2 GGA1 PLA2G6 ADI1 EML2 TBC1D3L E2F7 RPS15A TMEM68 EEF1A1 CUTA RPL36AL MLST8 SALL1 NFKBID RPP30 CENATAC SLC25A11 DDB2 KLB SLC25A42 STK4 OR2W3 FAM32A GSR ZGLP1 SLU7 TPP1 RBBP5 LYPD3 GNAL SMIM12 HLA-A TXN GBA1 POLR2K CSNK1E SPOCK2 CCDC28A MDH1 AMFR INO80B AGER VMA12 FERMT3 ATP6V1C2 RPP25L ZNF778 CDIP1 IFT27 RAB5B MGST2 ABCC5 ECI2 ATP5MC3 ZKSCAN4 UQCC3 ZHX1-C8orf76 NSRP1 EZH1 WDR91 BTC DNASE2 CDKL4 H2AJ TRUB2 SLF2 ANKRD30B EDA2R BBS12 CD177 ANGPT1 CPNE7 DHRS1 SEMA3E P2RX5 RNASET2 DPH7 KIAA1143 EXPH5 HOXB4 NTHL1 TLR4 ZNF746 ZNF540 ATAT1 ATP6V1E1 FBXO44 HTR1B BCDIN3D DDX39B S1PR1 C19orf18 COPS9 SLC38A4 SLC6A15 MSANTD3 NMRK1 RNF25 SLC4A8 FAHD2A CLSTN3 ELMO3 MAPK8IP2 ERV3-1 SLC37A4 CLCC1 SLC25A38 ZNF160 CHMP5 PISD TMEM179B FADS3 MRRF SHTN1 B2M TM7SF3 FAM167B SLC12A8 LYG1 RPL11 GAB3 UPP1 RAMP1 SLC18B1 VAMP1 HTR1D BCL2L2-PABPN1 TNS3 GTF3C2 TRAPPC3 CORO2B SH2D3A TEC COIL FBXO27 CCNE1 COPRS HSF2 VPS33A SUGP1 HSBP1 GATA2 TMEM222 TMEM150A FUBP1 CLASRP INTS9 UBXN11 MYO16 CHCHD2 PSG2 SNW1 ADRA2A SETDB1 FAM174B COX7A2L COQ2 PHPT1 NOS1 COX7B ITGA3 HEXA ALKBH1 SPATC1L SIK1 CEP85 BABAM1 PIM2 ZNHIT3 LLGL2 SERPINA9 GNMT TRPM8 R3HCC1L TM2D1 NDUFS4 GABPB2 CAMTA1 NDUFA1 IL17RE TIMM10B LTA4H RABL2B TCEA3 ELAPOR2 SENP2 STOX1 ZNF222 TMEM101 PLA2R1 GORASP1 LYNX1 WNK3 SLC35A1 ZNF169 ZNF81 ZNF586 PEX39 TSPAN6 SNX16 FBXL2 BBIP1 SLC23A2 IGF2 TLE4 SLC38A9 NDUFB10 FBXO2 CDK10 PRR13 ANXA3 ZNF852 WDR33 ZNF165 DTNB PRPF3 RBM22 TRMT2A FMC1 CHM BTN2A2 MRPS34 ING4 MYOC
Column: TJP-600-3313-s003.xlsx-Clusters_Objects-C8_2815_genes
Caption: 12 groups of genes with similar expression pattern (Fig. 5A and Supporting information Dataset **S7**)  Dataset S7  Click here for additional data file

Genes (107): PITPNM2 MPZ POLR2I ZNF513 FAM169A BBS9 GBGT1 CCDC134 ENO4 SHC4 PIK3R3 NSL1 NOXA1 RNF167 RAB28 RNF8 LSG1 HAUS1 OXLD1 THTPA TM2D3 TNFRSF25 MT1M MISFA PGBD4 TMLHE NT5C3B TRMO SETD4 XKR5 SAAL1 CDPF1 TMEM116 DYNC1I1 IMPDH2 CYSRT1 SERP2 DNTTIP1 BBS4 CCRL2 ZNF658 TRIM3 DRC12 ZSCAN32 ABHD16A RNF157 PROCA1 ZNF461 PSMG3 GPT CCDC40 TRIM45 ACAT1 TTF1 CHCHD5 SARDH FAHD2B GARIN5A CALCRL PIGV COMMD3 DPYSL4 ZFP30 KHDC1 DNAI3 IFT52 NSUN4 TSNAXIP1 LEKR1 SAXO6 COPS6 IZUMO4 APTX ACACB DAAM2 CUTC NEU3 ZDHHC13 QTRT1 NBDY GIN1 MAN2C1 ADAT2 PFN2 ENPP5 NACAD SMIM43 AGBL2 ARHGAP26 COQ9 SUOX ACOT13 TMEM141 MSS51 CCDC191 NFS1 MISO1 AGK FSAF1 ACAD10 PARS2 AFG1L FARS2 MYG1 ZNF396 HVCN1 TANC2
Column: TJP-600-3313-s003.xlsx-Clusters_Objects-C9_157_genes
Caption: 12 groups of genes with similar expression pattern (Fig. 5A and Supporting information Dataset **S7**)  Dataset S7  Click here for additional data file

Genes (108): NIPAL1 SEC23IP PODNL1 UFD1 PRH1 FZD6 PLRG1 KLC3 LEPROTL1 GHITM GPR173 CMTR2 TRAPPC14 PRL MYL12B SEC23B SETD3 CHCHD1 MAGEH1 TEAD3 TRAPPC4 RBM8A CALML6 ENY2 ALG14 FGF1 PFN1 LARP1B APLP1 MPZL1 DDX41 PTPN18 C5orf46 SLC7A11 SLC38A5 MPV17L2 SNRPB KIAA1191 SUPT20H TXNDC11 BBOF1 IMMP1L UBA2 ACTL6A TMA7 ZC3H12A EXOSC1 SERTAD3 SDHB CAP1 DZIP1L DPCD LIN54 MRPS31 SNRPC AKR1E2 ANKRD49 SMAP1 EXO5 ZBTB9 FECH EPHB2 CTNNB1 ATP6V1G1 WDR1 ARSL PRSS23 PPP3CC SLC46A3 RBM39 BBS7 RNF32 SSBP1 MANF PRELID2 ZRANB2 SSR2 POLR1G ILK MANBAL CDK5 CLPP NANOS3 RDH11 TXNL1 COL11A1 SYVN1 METTL4 RNF150 CRACDL EOGT MED19 GRB2 TAF10 IRAG1 STK38 ARL8A C2orf42 ELAPOR1 IFITM10 GATAD1 DAD1 MBD4 PSMB3 DENND2B MAP2 IL27RA DHCR7
Column: TJP-600-3313-s003.xlsx-Clusters_Objects-C10_133_genes
Caption: 12 groups of genes with similar expression pattern (Fig. 5A and Supporting information Dataset **S7**)  Dataset S7  Click here for additional data file

Genes (54): EPB41L5 LRRC20 VWCE SEC14L5 PPL LRRN4CL ZNF480 CAT RGCC RAET1G SEMA3D PAM PHF11 IL24 AVPR2 CD82 MYO18B HDAC9 EDC4 ADGRB2 STRADB RMP64 CAV1 TMEM38A FCRLB RTL3 CFL2 C14orf93 SPG21 PLEKHG3 DNPEP PPM1K POLR1A SIPA1L2 CSRP3 SAXO1 DES PNCK GALNT5 SIK2 PCDHGB7 C1orf50 CACYBP STOM NSMCE4A BTN3A3 NDRG4 MTG2 AKAP1 POFUT3 TNIP1 CDKN1C CPB1 P2RX7
Column: TJP-600-3313-s003.xlsx-Clusters_Objects-C11_72_genes
Caption: 12 groups of genes with similar expression pattern (Fig. 5A and Supporting information Dataset **S7**)  Dataset S7  Click here for additional data file

Paper: PMC9544746 (part 2 of 2)
